Paper: PMC6208416
Source: Rummagene, which extracts columns of genes from supplementary tables. Genes are given as human symbols even where the study used another organism, and not in the table's order.

Column: 41419_2018_1141_MOESM7_ESM.xlsx-compare_edgeR_DEGs_Walko_edgeR-Compare_DEGs_with_Walko_Target_Genes_NHK
Caption: Supplemental Table 7
Genes (32): ACCS, AKNA, CDH6, CLDN12, COL23A1, CYRIA, DSC2, EIF2B2, ERMP1, KRT4, LRRC15, LRRC20, MGST2, MOCS2, NFE2L3, NPL, PRG4, RASGEF1B, RBM20, RPS6KA4, S100A3, SH3BGRL3, SHISA2, SLC6A13, SOX5, SPIRE1, SPTLC3, SRGN, STK17B, TRPM1, UPK1B, WNT10B

Column: 41419_2018_1141_MOESM7_ESM.xlsx-compare_edgeR_DEGs_Walko_edgeR-Unnamed_1
Caption: Supplemental Table 7
Genes (1263): A4GNT, AADAC, AADACL2, AADACL3, ABCC3, ABCC4, ABHD12B, ABHD13, ABHD3, ABLIM2, ABLIM3, ABTB2, ACACB, ACAP1, ACAT2, ACE2, ACKR1, ACOX2, ACOX3, ACOXL, ACSBG1, ACSL3, ACSL4, ACSL5, ACSM3, ACTBL2, ACTC1, ADAM8, ADAMTS14, ADAMTS18, ADAMTS20, ADAMTS4, ADCY3, ADGRE1, ADORA2B, ADTRP, AEN, AHR, AIF1, AKNAD1, ALAS2, ALB, ALDH1A3, ALDH1L2, ALDH3A1, ALOX12B, ALS2CL, AMPD1, ANK1, ANKRD35, ANKRD37, ANO1, APBB1IP, APOBR, AQP3, ARC, ARG1, ARHGAP15, ARHGAP30, ARHGAP39, ARHGAP4, ARHGAP45, ARHGAP8, ARHGDIB, ARHGEF17, ARHGEF28, ARID3A, ASAH2, ASB16, ASPNAT, ASS1, ATG9B, ATOSB, ATP12A, ATP13A5, ATP2C2, ATP6V0D2, ATP6V1B1, ATP6V1C2, ATP8B4, AVPR1A, AWAT1, AWAT2, B3GALT5, B3GNT5, B4GALNT1, B4GALT4, B4GALT5, BAG2, BAHCC1, BAMBI, BANP, BBOX1, BCAS1, BCL11B, BCL2L15, BCL3, BCL6, BCO1, BEAN1, BHLHA9, BICDL1, BICDL2, BID, BIN2, BIRC3, BMAL2, BMP6, BMP8A, BNC2, BPGM, BRAF, BTG3, BZW2, C1QB, C1QTNF1, C3AR1, C4B, CACNA1E, CACNA1I, CACNA2D3, CADM4, CALCB, CALD1, CALHM4, CALHM5, CAMK2D, CAPN12, CAPN8, CARD10, CARD9, CASP4, CASQ2, CBR3, CBS, CBX8, CCDC117, CCDC3, CCDC68, CCDC88B, CCDC92, CCL20, CCL22, CCL7, CCL8, CCN2, CCR1, CCR2, CCR4, CCR5, CCSER1, CD101, CD14, CD163, CD164L2, CD2, CD200R1, CD207, CD24, CD244, CD274, CD300LB, CD300LD, CD33, CD48, CD52, CD53, CD74, CD84, CD99L2, CDC14A, CDC14B, CDC42EP3, CDK6, CDKN1C, CEACAM19, CEP76, CERS4, CERS5, CES4A, CFAP57, CHAC1, CHCHD7, CHDH, CHGA, CHL1, CHMP4C, CHN2, CHP2, CHRNA4, CIDEA, CIITA, CITED4, CKB, CLCA1, CLCA2, CLDN10, CLDN14, CLDN3, CLDN4, CLDN8, CLEC6A, CLEC7A, CLK3, CLMP, CLSTN3, CLU, CMA1, CNFN, CNPY4, COCH, COL27A1, COL6A5, COL6A6, COL8A1, COL8A2, COQ8B, CORIN, CORO1A, COTL1, COXFA4L2, CPA3, CPM, CPNE2, CPS1, CPTP, CRABP1, CREB5, CREG1, CRHR1, CRIP3, CRISP1, CRISPLD2, CRLF3, CRNN, CROT, CRYBA4, CRYL1, CRYM, CSDC2, CSF1, CSF1R, CSF2RB, CSF3R, CSGALNACT1, CSNK1E, CSNK1G3, CTH, CTIF, CTNS, CTPS1, CTSE, CTSK, CTSS, CXCL10, CXCL14, CXCL16, CXCL2, CXCR2, CXXC4, CYBB, CYBRD1, CYFIP2, CYP1A1, CYP26B1, CYP2W1, CYP4B1, CYP51A1, CYP7B1, CYSRT1, CYSTM1, CYTH4, CYTIP, DAB2, DACH1, DAPK1, DAPL1, DCLK2, DCLK3, DCT, DDAH1, DDIT4L, DEGS1, DEGS2, DENND1C, DGAT1, DGAT2L6, DHCR24, DHCR7, DHRS7, DHRS9, DIO2, DLK2, DLX3, DLX4, DMPK, DNAI4, DNAJC6, DNASE1L3, DOCK10, DOCK2, DOK4, DOK5, DPEP2, DPYD, DRC1, DSG4, DTNB, DTX3L, DTX4, DUSP1, DUSP10, DUSP14, DUSP18, DUSP2, DUSP8, DZIP3, EAF1, EBP, ECHDC1, EDN1, EDNRB, EFHD1, EFHD2, EFNA4, EGLN3, EIF2B3, EIF2B4, EIF2B5, ELF3, ELF5, ELK3, ELN, ELOVL3, ELOVL4, ELOVL6, ELOVL7, EMB, EMC9, EML4, EML5, ENG, ENGASE, ENO1, ENPP1, ENTPD1, ENTPD3, ENTPD7, EPB41L1, EPB41L3, EPGN, EPHB1, EPHB3, EPRS1, EPSTI1, EREG, ERI1, ETS1, ETV4, EVA1C, EXTL1, EYA1, F10, FA2H, FAAH, FADS2, FADS3, FAM107B, FAM110D, FAM162A, FAM227A, FAM3B, FAM81A, FAP, FAR2, FBP1, FCER1G, FCGBP, FCGR1A, FCGR2B, FES, FGD3, FGF22, FGF5, FGFBP1, FGR, FHOD3, FJX1, FLRT3, FLT1, FMNL1, FOS, FOSB, FOSL1, FOXE1, FOXI3, FOXN1, FOXP4, FOXQ1, FST, FTH1, FXYD4, FXYD5, FYB1, FYN, FZD1, FZD3, FZD5, GAB2, GABRP, GADD45A, GADL1, GALNS, GALNT14, GALNT7, GAS1, GAS2L1, GAS2L3, GASK1B, GATA2, GCAT, GCLC, GCNT1, GDA, GDPD5, GGCT, GGT1, GJA3, GK, GK5, GLB1, GLB1L2, GLI3, GLIS3, GLRX, GM2A, GMCL1, GNAI1, GNG4, GNMT, GOLGA7B, GPLD1, GPM6B, GPNMB, GPR143, GPR146, GPR160, GPR183, GPRC5D, GPRIN3, GPX2, GRAMD4, GRHL3, GRIA2, GRIK3, GRK3, GRTP1, GSDMC, GSG1L, GSTA4, GSTO1, GUCA1B, GUCY2C, HACD2, HAS3, HAVCR2, HCAR2, HCLS1, HDAC7, HDC, HECW2, HEPHL1, HES2, HGF, HHATL, HHEX, HILPDA, HK1, HK2, HK3, HMGCS2, HOXB4, HOXC13, HOXC8, HPGDS, HPSE, HSD17B12, HSD17B14, HSD17B7, HSPA14, HSPA2, HSPB8, HTR1D, HTRA1, HUNK, HYCC1, ICA1L, ICAM1, ICOS, ID3, ID4, IDI1, IFITM1, IFITM3, IFT57, IGFBP3, IGSF6, IKBKE, IKZF1, IKZF2, IL10RA, IL12RB2, IL13RA1, IL13RA2, IL15RA, IL16, IL17RC, IL17RE, IL18, IL18R1, IL18RAP, IL1A, IL1B, IL1R2, IL20RA, IL20RB, IL22RA1, IL22RA2, IL2RG, IL33, IL33R, IL34, IL36A, IL36B, IL36G, IL36R, IL38, IL4R, IL6R, IL7R, INPP5D, IPCEF1, IPMK, IQGAP2, IQSEC3, IRAK3, IRF1, IRF8, ISM1, ITGA5, ITGAM, ITGAX, ITGB1BP2, ITGB2, JMY, JPH2, KALRN, KASH5, KCNA1, KCNE1, KCNG2, KCNH1, KCNK16, KCNK2, KCNQ4, KCTD11, KIF26A, KLF10, KLF15, KLF5, KLHDC8A, KLK10, KLK11, KLK13, KLK5, KLK6, KLK8, KLK9, KLRD1, KRT16, KRT18, KRT26, KRT28, KRT31, KRT32, KRT33A, KRT33B, KRT34, KRT35, KRT36, KRT39, KRT40, KRT6A, KRT6B, KRT72, KRT73, KRT75, KRT78, KRT8, KRT81, KRT82, KRT83, KRT84, KRT86, KRTAP1-3, KRTAP1-4, KRTAP1-5, KRTAP10-4, KRTAP11-1, KRTAP12-1, KRTAP13-1, KRTAP16-1, KRTAP17-1, KRTAP19-1, KRTAP19-3, KRTAP19-4, KRTAP19-5, KRTAP2-4, KRTAP21-1, KRTAP22-2, KRTAP24-1, KRTAP26-1, KRTAP27-1, KRTAP3-1, KRTAP3-2, KRTAP3-3, KRTAP4-1, KRTAP4-16, KRTAP4-2, KRTAP4-4, KRTAP4-6, KRTAP4-7, KRTAP4-8, KRTAP4-9, KRTAP5-1, KRTAP5-2, KRTAP5-3, KRTAP5-4, KRTAP5-5, KRTAP6-1, KRTAP6-2, KRTAP7-1, KRTAP8-1, KRTAP9-1, KRTAP9-3, KRTAP9-9, KRTDAP, LAMA1, LAMC2, LAP3, LAPTM5, LAT2, LBP, LCE3B, LCE3C, LCE3D, LCE3E, LCP1, LCP2, LDAH, LDHB, LDLR, LDLRAD3, LEF1, LHPP, LILRA6, LIMCH1, LIPK, LIPN, LITAF, LOXL1, LOXL4, LPAR6, LPCAT3, LPIN3, LPO, LRAT, LRCH2, LRP2, LRRC1, LRRC25, LRRC32, LRRC75B, LRRC9, LRRN2, LSS, LST1, LTB4R, LURAP1L, LY6G6D, LY75, LYG2, LYN, LYPD6B, LYPLA2, LZTS1, MAGI1, MAGI3, MAL2, MAOA, MAOB, MAP1A, MAP3K14, MAP3K5, MAP3K6, MAPRE3, MARCKSL1, MARK1, MASP1, MAST3, MATK, MBOAT7, MCOLN2, MDGA1, ME2, MEFV, MEGF6, METTL6, MEX3A, MFSD2A, MGAT4A, MGLL, MGST3, MID1, MID1IP1, MINPP1, MITF, MLANA, MLF1, MMP11, MMP13, MMP19, MMP28, MMP3, MMP9, MMRN1, MNMIP1, MORN4, MPEG1, MRC1, MS4A2, MS4A7, MSI1, MSMO1, MSR1, MST1, MST1R, MSTN, MSX1, MSX2, MT4, MTCL1, MVD, MVP, MYCL, MYCN, MYH11, MYO1F, MYO1G, NAV2, NAV3, NBEAL2, NBL1, NCF2, NCF4, NCKAP1L, NCKAP5, NCKAP5L, NETO2, NEU2, NEURL1B, NFAM1, NFASC, NFATC1, NFIL3, NFKBID, NFKBIZ, NGF, NHS, NIM1K, NIPAL3, NIPAL4, NKD1, NKD2, NLRC5, NLRP10, NPDC1, NPPC, NPY, NR4A3, NREP, NRG4, NRIP3, NRROS, NSG1, NSMAF, NT5E, NTF4, NTN4, NUDT13, NUDT17, NUPR1, NXN, OAS3, OCA2, OPHN1, OPLAH, ORM1, ORMDL1, OSBP2, OSMR, OTUB2, OTULINL, P2RX4, P2RY1, P2RY2, P3H2, P3H4, P4HA3, PADI1, PADI3, PADI4, PAG1, PANK1, PANX3, PAPSS2, PAQR7, PAQR8, PARP14, PARP9, PAWR, PCDH8, PCLO, PCSK1, PCSK5, PCTP, PDE12, PDE8A, PDGFRB, PDLIM7, PDPN, PDSS1, PDZD7, PDZK1, PDZRN3, PEX3, PF4, PFKL, PFKP, PFN2, PGAM5, PGAP6, PGLYRP3, PGLYRP4, PGM1, PGM2L1, PHTF2, PI15, PIK3AP1, PIK3CD, PIK3CG, PIK3R3, PIK3R5, PINLYP, PIP4K2A, PITHD1, PITRM1, PIWIL2, PKIB, PLA2G2E, PLA2G3, PLA2G4D, PLA2G4E, PLA2G4F, PLAUR, PLB1, PLCB2, PLCG2, PLCXD2, PLD1, PLD2, PLEK, PLEK2, PLEKHA8, PLEKHG1, PLEKHH1, PLEKHO2, PLGRKT, PLIN2, PLOD2, PLXNA4, PM20D1, PMAIP1, PMEL, PMVK, PNPLA5, POPDC1, POR, POU2F3, PPP1R13B, PPP1R3C, PPP2R1B, PPP2R2C, PPT2, PREX1, PRICKLE1, PRICKLE2, PRKCA, PRKCB, PROCR, PROKR1, PROSER2, PRR13, PRR5L, PRR9, PRSS27, PRSS35, PRSS53, PRXL2A, PSAT1, PSD3, PSMB8, PSMB9, PSORS1C2, PSPH, PTGDS, PTGER4, PTGES, PTGFR, PTGIR, PTGS1, PTGS2, PTH1R, PTHLH, PTK6, PTPN22, PTPN6, PTPRC, PVALB, PXDC1, PXMP4, PXYLP1, R3HCC1, RAB15, RAB27A, RAB3D, RAB3IP, RAC2, RANGRF, RARB, RARRES1, RARRES2, RASA3, RASD1, RASGRP1, RASL11A, RASSF6, RBM18, RBM47, RBP2, RDH11, RDH12, RDH5, RELB, RELN, RET, RFLNA, RGS14, RHOB, RHOH, RHOV, RHPN2, RIN1, RNASEL, RNF149, RNF180, RNF182, RNF222, RNF224, RNF34, RNF39, RNF41, RNPEPL1, RPTN, RTKN2, S100A1, S100A11, S100A4, S100A7A, SACK1C, SAMD5, SAMHD1, SAMSN1, SARDH, SASH3, SATB1, SBNO2, SCAI, SCCPDH, SCIN, SCN4B, SCT, SCX, SDCBP2, SDR16C5, SDR42E1, SDR9C7, SEC14L4, SECISBP2L, SELE, SELENBP1, SELENOS, SELL, SELPLG, SEMA6A, SERINC2, SERINC5, SERPINB11, SERPINB2, SERPINB7, SERPINE1, SESN3, SESTD1, SGK3, SGPP2, SH2D5, SH3BP1, SHISA5, SINHCAF, SKAP1, SLA, SLAIN1, SLC15A2, SLC15A3, SLC16A1, SLC16A14, SLC16A2, SLC19A2, SLC1A1, SLC1A2, SLC1A3, SLC1A4, SLC20A2, SLC22A4, SLC24A4, SLC24A5, SLC25A1, SLC25A37, SLC25A48, SLC27A3, SLC27A4, SLC27A6, SLC28A3, SLC2A1, SLC30A1, SLC35F5, SLC38A3, SLC39A10, SLC3A2, SLC40A1, SLC45A2, SLC45A3, SLC49A4, SLC4A1, SLC4A8, SLC4A9, SLC5A5, SLC5A9, SLC68A1, SLC6A14, SLC6A19, SLC6A4, SLC6A9, SLC7A1, SLC7A11, SLC7A2, SLC7A8, SLC9A2, SLCO4C1, SLCO5A1, SLITRK6, SLPI, SMAD6, SMAD7, SMYD2, SNAI3, SNED1, SOAT1, SOCS3, SOD3, SOX7, SP6, SPACA6, SPATA1, SPECC1, SPHK1, SPI1, SPINK7, SPINT1, SPON1, SPP1, SPRR1B, SPRR2D, SPRR2E, SPRR4, SPSB4, SPTSSA, SPTSSB, SQLE, SRMS, ST14, ST6GAL1, ST8SIA1, ST8SIA6, STAP2, STAT1, STAT3, STAT5A, STBD1, STEAP2, STING1, STK26, STK38L, STOX1, STRA6, STX11, SYNGR1, SYT4, SYT7, SYTL2, TAF6, TAGLN, TAGLN3, TAL1, TAP1, TAP2, TBC1D20, TBC1D30, TBX1, TC2N, TCEAL7, TCF23, TCHHL1, TCP11L2, TECPR2, TENT5B, TFEC, TGFA, TGFB3, TGFBI, TGM3, TGM5, TGM6, THBS1, THBS2, THBS4, THEM4, THEMIS2, THSD1, TIAM2, TIMP1, TLCD2, TLCD3B, TLN2, TLR1, TLR5, TLR9, TM4SF1, TM4SF4, TM6SF1, TMEFF1, TMEM109, TMEM125, TMEM154, TMEM164, TMEM221, TMEM229B, TMEM45A, TMEM45B, TMEM62, TMEM64, TMIGD1, TMPRSS11E, TMPRSS2, TMPRSS4, TMPRSS7, TMT1B, TMTC1, TNC, TNFAIP2, TNFAIP6, TNFRSF11A, TNFRSF18, TNFRSF1A, TNFRSF21, TNFRSF9, TNIP3, TNK1, TNN, TPD52L1, TPM1, TPSB2, TREM2, TREX2, TRIM25, TRIM40, TRIM59, TRIM8, TRPM6, TRPS1, TRPV3, TRPV6, TSPAN10, TSPAN11, TSPAN13, TSPAN6, TSPAN7, TTC39A, TTC39B, TTC7B, TTLL7, TTPA, TTYH2, TUBB3, TUBB6, TULP3, TWF1, TXLNG, TYR, TYRO3, TYROBP, TYRP1, UBASH3B, UGT1A1, UNC5B, UPP1, USP54, UST, UTP14C, VANGL2, VAT1L, VAV1, VEGFD, VNN1, VOPP1, VSIG8, WDFY2, WDFY4, WDR47, WFDC12, WFDC5, WHRN, WNT11, WNT16, WNT5A, WNT7B, XYLT2, YIF1B, ZBED4, ZC3H12A, ZDHHC13, ZDHHC21, ZFAT

Column: 41419_2018_1141_MOESM7_ESM.xlsx-compare_edgeR_DEGs_Walko_edgeR-Unnamed_2
Caption: Supplemental Table 7
Genes (566): ABCF1, ACBD7, ACOT1, ACRBP, ADGRF1, AGFG1, AGR3, AGRN, AIDA, ALDH16A1, ALG10, ALX4, AMOTL2, ANAPC1, ANKRD11, ANKRD13C, ANKRD17, ANKRD49, ANKRD55, AP5Z1, ARAP1, ARAP3, ARCN1, ARHGAP32, ARHGEF15, ARHGEF9, ARMCX6, ATL1, ATOSB, BAIAP2L2, BAIAP3, BAZ2A, BCAP29, BCAR3, BRINP3, BRPF3, C2CD2, CACNB3, CALR3, CALU, CASP9, CASZ1, CBR4, CCDC14, CCDC62, CD86, CDC5L, CEACAM3, CELA3B, CENPO, CEP152, CEP170B, CEP192, CEP68, CETN1, CHERP, CHORDC1, CLEC4D, CLEC4E, CLPB, CLPP, CNGA2, CNOT1, CNOT8, COG2, COMMD7, COPB1, COPS3, COPS6, COPS7A, COPZ1, CORO7, COX7A2L, COX7B, COXFA4, CPA6, CPLX4, CPNE5, CPXM2, CREB3L4, CRTC2, CRYZ, CSNK1G2, CST5, CSTB, CYB5D2, CYP27C1, CYTH2, DCHS1, DCP2, DDX46, DEF6, DEFA6, DENND2D, DERL1, DISP1, DOC2A, DPP9, DRP2, DSC1, DVL1, DYNC2H1, DYNC2I2, E2F5, EGFL7, EHBP1, EIF2S2, EIF3B, EIF3D, EIF3G, EIF3M, EIF4A3, EIF5B, EMILIN2, ENDOD1, ENKUR, ENY2, EPHA10, EPN3, ERAL1, ERO1A, ETF1, EVPL, EXOC1, EXOSC9, FAM124B, FAM13A, FBN2, FBXL17, FBXL19, FBXO44, FBXO5, FCHO1, FCN3, FGF21, FKBP14, FOXA2, FOXR2, FOXS1, FRMD7, GAPDH, GOLGA3, GOLGA8B, GPATCH4, GPR37L1, GPR6, H1-4, H2AZ2, H2BC14, H3C10, H3C4, H3C6, H4C5, HABP2, HEATR1, HEATR3, HEXIM2, HMBOX1, HNRNPU, HOXB3, HS3ST4, HSPA13, IGF2BP2, IGSF10, IGSF11, IL18BP, IL26, ILKAP, INTS4, JOSD2, KAT5, KCMF1, KCNIP2, KCNJ14, KDM2B, KDM5D, KHDRBS1, KHDRBS3, KIF11, KIR2DS3, KIRREL2, KLHL23, LAIR1, LDLRAD2, LILRB2, LMBRD1, LMTK3, LRRC19, LRRC28, LRSAM1, LSM3, LSM4, LSM5, MAB21L2, MAGOH, MDFIC, MDN1, MED16, MED20, MED30, METTL9, MIEF1, MKLN1, MLF2, MMS19, MN1, MNDA, MORF4L1, MPV17L2, MRPL1, MS4A13, MTERF2, MTF2, MTX1, MUC6, MYH14, MYO3A, MYO3B, MYOCD, N4BP1, NAA15, NAA30, NAAA, NABP1, NAPA, NARF, NCS1, NDC80, NDOR1, NDUFS5, NECAB2, NEGR1, NEXMIF, NFRKB, NHP2, NHSL3, NKG7, NLRP12, NLRP6, NOL7, NOP2, NPVF, NRARP, NUCKS1, NUF2, NUFIP1, NUP42, NUP88, NXF1, NYNRIN, ODF2L, OGN, OR10G3, OR10J1, OR10J5, OR10T2, OR11G2, OR1J2, OR2A14, OR2AE1, OR2F2, OR2H1, OR2L8, OR4F5, OR51S1, OR5AC2, OR5D14, OR5P3, OR7G1, ORC6, OSBPL11, OSTF1, PALM2AKAP2, PAPOLB, PARVG, PATZ1, PCGF1, PCLAF, PDCD11, PDCL, PEF1, PEG10, PGAP3, PHF7, PHYH, PI4KA, PITPNA, PKP3, PLAAT2, PLCXD3, PLEKHF2, PLVAP, PNPLA1, PODNL1, POLR1F, POLR2B, POLR2J2, POU3F1, PPIP5K2, PPP1R26, PPP2R3A, PPP4R4, PPRC1, PRDM14, PRODH2, PRPF31, PRRT3, PRRX2, PRSS36, PRSS38, PSD4, PSG1, PSG7, PSMD1, PSMD5, PTGR1, PTP4A3, PUF60, PWP2, QDPR, QSOX1, RAPGEF3, RASA2, RBM39, RCE1, RDH10, REEP2, RFFL, RFTN1, RGSL1, RIN3, RIOK1, RNASE2, RNF133, RNF157, RNPS1, RO60, RPL10, RPL10A, RPL11, RPL14, RPL15, RPL17, RPL18A, RPL19, RPL21, RPL23, RPL23A, RPL24, RPL26, RPL27, RPL3, RPL30, RPL31, RPL34, RPL35A, RPL36, RPL36A, RPL36AL, RPL37A, RPL38, RPL39, RPL4, RPL41, RPL5, RPL7, RPL9, RPLP0, RPLP1, RPP40, RPS10, RPS13, RPS14, RPS15A, RPS16, RPS17, RPS18, RPS20, RPS21, RPS23, RPS24, RPS25, RPS26, RPS27, RPS27A, RPS29, RPS3, RPS4X, RPS5, RPS6, RPS6KA6, RPS9, RRP12, RSL24D1, RSPH4A, RTN2, RUFY1, RUFY3, S100A5, S1PR4, SAMD1, SAP30, SAP30L, SCARA3, SCEL, SCGB1D4, SDAD1, SENP8, SERF2, SERPINB8, SETD2, SETX, SF3A1, SF3A2, SF3B2, SF3B3, SF3B5, SGK1, SHE, SHOX2, SIAH2, SKOR1, SLA2, SLAMF6, SLBP, SLC25A23, SLC25A28, SLC34A2, SLC35G5, SLC4A1AP, SMC1A, SMC2, SMC3, SMN2, SNRNP200, SNRPA, SNRPB, SNRPC, SNRPD1, SNRPD2, SNRPE, SNRPF, SNRPG, SNU13, SPAG7, SPART, SPIC, SPINK5, SPRYD3, SRGAP2, SRSF3, SSR1, SSX3, SUDS3, SUN2, SUPT5H, SV2A, SYS1, SZT2, TAF7, TAS2R31, TAS2R38, TAS2R42, TASP1, TBC1D12, TBC1D19, TBC1D24, TBC1D7, TBC1D8, TCEA1, TCP10L, TEAD4, TM9SF1, TM9SF3, TMBIM6, TMED8, TMEM121, TMEM127, TMEM130, TMEM135, TMEM151B, TMEM171, TMEM176B, TMEM25, TMOD1, TOGARAM1, TOPBP1, TPCN2, TPST2, TRAF7, TRAPPC10, TRIB2, TRIM39, TRMU, TSPYL4, TTC3, TTYH1, TWIST2, TXNL4A, U2AF1, UBAP2, UBASH3A, UBE2D4, UBE2T, UBL4B, UCN3, UGT2B15, UMODL1, UPK3B, USP21, USP31, USP39, USP44, USP47, USP7, UTP14A, UTP20, VASH2, VIRMA, VPREB3, VPS45, VSIG2, WBP11, WBP2, WDR31, WDR43, WDR46, WDR49, WSB2, YAP1, YIF1A, YTHDC1, YWHAE, ZBTB33, ZBTB8A, ZBTB9, ZC3HAV1, ZCCHC10, ZCCHC24, ZDHHC5, ZMYND8, ZNF181, ZNF212, ZNF229, ZNF408, ZNF419, ZNF469, ZNF473, ZNF534, ZNF57, ZNF577, ZNF628, ZNF676, ZNF682, ZNF703, ZNF713, ZNF771, ZNF774, ZNF784, ZNF789, ZNF791, ZNF792, ZRANB1, ZSCAN5A, ZSWIM1, ZYX

Column: 41419_2018_1141_MOESM7_ESM.xlsx-compare_edgeR_DEGs_Walko_edgeR-Compare_DEGs_with_Walko_Target_Genes_SCC13
Caption: Supplemental Table 7
Genes (411): A4GNT, ABCC3, ABCC4, ABHD3, ABLIM2, ACACB, ACAP1, ACCS, ACSL3, ADAM8, ADAMTS4, ADCY3, ALDH1L2, ANK1, AQP3, ARC, ARG1, ARHGAP8, ARHGEF17, ARID3A, ASAH2, ATP12A, B3GNT5, B4GALNT1, B4GALT4, BANP, BCL2L15, BCL3, BCL6, BICDL1, BID, BMP6, BNC2, BRAF, C4B, CACNA1E, CADM4, CAPN12, CARD10, CARD9, CASQ2, CBS, CBX8, CCDC88B, CCL20, CCL7, CCL8, CCN2, CCR5, CD163, CD164L2, CD207, CD274, CD48, CD84, CDC14B, CDC42EP3, CDKN1C, CEACAM19, CEP76, CHGA, CHL1, CHMP4C, CHN2, CIDEA, CLCA2, CLDN14, CLDN4, CLEC7A, COL27A1, COL6A6, COL8A1, COL8A2, CORO1A, COXFA4L2, CPA3, CREB5, CRLF3, CRYBA4, CRYM, CSF1R, CSF3R, CSNK1G3, CTH, CTPS1, CTSK, CXCL2, CXXC4, CYBB, CYFIP2, CYP26B1, CYP4B1, CYP7B1, CYRIA, DACH1, DEGS1, DGAT1, DHCR24, DHRS7, DLK2, DLX3, DNAJC6, DOCK2, DOK5, DPEP2, DPYD, DSG4, DTX3L, DTX4, DUSP10, DUSP18, DUSP8, DZIP3, EAF1, EBP, EFHD1, EFHD2, EFNA4, EGLN3, EIF2B2, EIF2B5, ELK3, ELOVL7, ENG, ENPP1, ENTPD7, EPB41L3, EPGN, EPHB1, EREG, FADS2, FCER1G, FCGBP, FGD3, FGF22, FGFBP1, FJX1, FLRT3, FMNL1, FOS, FOSL1, FOXN1, FOXP4, FZD1, FZD3, FZD5, GAB2, GAS1, GCLC, GDA, GDPD5, GGT1, GJA3, GK5, GMCL1, GNAI1, GNMT, GPLD1, GPNMB, GPR143, GPR146, GPRC5D, GRIK3, GSTA4, GSTO1, GUCY2C, HAS3, HCLS1, HDAC7, HES2, HGF, HK2, HOXB4, HOXC13, HSD17B14, HSD17B7, HSPA2, HSPB8, HTRA1, ICOS, IGFBP3, IKBKE, IKZF2, IL10RA, IL12RB2, IL15RA, IL17RC, IL20RA, IL20RB, IL33, IL36G, IL36R, IQGAP2, IRAK3, IRF1, IRF8, ITGB1BP2, KCNA1, KCNG2, KCNQ4, KLF15, KLF5, KLK13, KLRD1, KRT18, KRT33A, KRT33B, KRT36, KRT39, KRT4, KRT6B, KRT73, KRT8, KRT82, KRTAP5-3, KRTAP6-2, KRTAP8-1, LAMA1, LCP2, LDLR, LEF1, LPO, LRCH2, LRRC20, LRRC32, LSS, LST1, LY75, LYN, LZTS1, MAGI1, MAOA, MAP3K5, MASP1, MAST3, MATK, MBOAT7, MCOLN2, ME2, MEFV, MEGF6, METTL6, MGAT4A, MMP13, MMP3, MMRN1, MOCS2, MS4A7, MSI1, MSR1, MSX2, MT4, MVD, MYCN, MYH11, NAV3, NBEAL2, NCF4, NCKAP1L, NFAM1, NFASC, NFE2L3, NFIL3, NFKBIZ, NGF, NKD2, NLRC5, NLRP10, NRG4, NRIP3, NTF4, NTN4, OSBP2, OSMR, OTULINL, P2RY1, PAG1, PANK1, PAPSS2, PAQR7, PAQR8, PCLO, PCSK1, PCTP, PDE12, PEX3, PFKL, PFN2, PGLYRP3, PGLYRP4, PGM2L1, PHTF2, PIK3AP1, PIK3CG, PITRM1, PKIB, PLA2G4D, PLAUR, PLCB2, PLCG2, PLD1, PLEK2, PLEKHG1, PLIN2, PMAIP1, POR, POU2F3, PPP1R13B, PPP1R3C, PPP2R1B, PRG4, PRKCA, PROCR, PSD3, PSMB8, PSPH, PTGS2, PTHLH, PTPN22, PTPN6, PTPRC, RAB27A, RASD1, RASGRP1, RASL11A, RBM20, RBP2, RDH11, RELN, RHOH, RHOV, RIN1, RNF180, RNF39, RNF41, S100A11, S100A3, SAMSN1, SCN4B, SDR16C5, SERPINE1, SINHCAF, SKAP1, SLAIN1, SLC16A2, SLC1A2, SLC25A1, SLC27A6, SLC28A3, SLC2A1, SLC45A2, SLC49A4, SLC4A8, SLC4A9, SLC7A1, SLC9A2, SLPI, SMAD7, SOX7, SP6, SPINT1, SPIRE1, SPON1, SPP1, SPRR2D, SPSB4, SRGN, SRMS, ST6GAL1, ST8SIA6, STAT3, STING1, STK38L, SYNGR1, SYT7, SYTL2, TAF6, TAGLN, TCF23, TFEC, TGFB3, TGFBI, TGM3, THBS2, THBS4, THSD1, TIAM2, TM4SF1, TM6SF1, TMEFF1, TMEM109, TMPRSS7, TNC, TNFAIP2, TNFRSF21, TNIP3, TNK1, TNN, TPSB2, TREM2, TRIM59, TRPV6, TTC39A, TTYH2, TYROBP, UPP1, VSIG8, WDR47, WFDC12, WNT16, XYLT2

Column: 41419_2018_1141_MOESM7_ESM.xlsx-compare_edgeR_DEGs_Walko_edgeR-Unnamed_5
Caption: Supplemental Table 7
Genes (884): AADAC, AADACL2, AADACL3, ABHD12B, ABHD13, ABLIM3, ABTB2, ACAT2, ACE2, ACKR1, ACOX2, ACOX3, ACOXL, ACSBG1, ACSL4, ACSL5, ACSM3, ACTBL2, ACTC1, ADAMTS14, ADAMTS18, ADAMTS20, ADGRE1, ADORA2B, ADTRP, AEN, AHR, AIF1, AKNA, AKNAD1, ALAS2, ALB, ALDH1A3, ALDH3A1, ALOX12B, ALS2CL, AMPD1, ANKRD35, ANKRD37, ANO1, APBB1IP, APOBR, ARHGAP15, ARHGAP30, ARHGAP39, ARHGAP4, ARHGAP45, ARHGDIB, ARHGEF28, ASB16, ASPNAT, ASS1, ATG9B, ATOSB, ATP13A5, ATP2C2, ATP6V0D2, ATP6V1B1, ATP6V1C2, ATP8B4, AVPR1A, AWAT1, AWAT2, B3GALT5, B4GALT5, BAG2, BAHCC1, BAMBI, BBOX1, BCAS1, BCL11B, BCO1, BEAN1, BHLHA9, BICDL2, BIN2, BIRC3, BMAL2, BMP8A, BPGM, BTG3, BZW2, C1QB, C1QTNF1, C3AR1, CACNA1I, CACNA2D3, CALCB, CALD1, CALHM4, CALHM5, CAMK2D, CAPN8, CASP4, CBR3, CCDC117, CCDC3, CCDC68, CCDC92, CCL22, CCR1, CCR2, CCR4, CCSER1, CD101, CD14, CD2, CD200R1, CD24, CD244, CD300LB, CD300LD, CD33, CD52, CD53, CD74, CD99L2, CDC14A, CDH6, CDK6, CERS4, CERS5, CES4A, CFAP57, CHAC1, CHCHD7, CHDH, CHP2, CHRNA4, CIITA, CITED4, CKB, CLCA1, CLDN10, CLDN12, CLDN3, CLDN8, CLEC6A, CLK3, CLMP, CLSTN3, CLU, CMA1, CNFN, CNPY4, COCH, COL23A1, COL6A5, COQ8B, CORIN, COTL1, CPM, CPNE2, CPS1, CPTP, CRABP1, CREG1, CRHR1, CRIP3, CRISP1, CRISPLD2, CRNN, CROT, CRYL1, CSDC2, CSF1, CSF2RB, CSGALNACT1, CSNK1E, CTIF, CTNS, CTSE, CTSS, CXCL10, CXCL14, CXCL16, CXCR2, CYBRD1, CYP1A1, CYP2W1, CYP51A1, CYSRT1, CYSTM1, CYTH4, CYTIP, DAB2, DAPK1, DAPL1, DCLK2, DCLK3, DCT, DDAH1, DDIT4L, DEGS2, DENND1C, DGAT2L6, DHCR7, DHRS9, DIO2, DLX4, DMPK, DNAI4, DNASE1L3, DOCK10, DOK4, DRC1, DSC2, DTNB, DUSP1, DUSP14, DUSP2, ECHDC1, EDN1, EDNRB, EIF2B3, EIF2B4, ELF3, ELF5, ELN, ELOVL3, ELOVL4, ELOVL6, EMB, EMC9, EML4, EML5, ENGASE, ENO1, ENTPD1, ENTPD3, EPB41L1, EPHB3, EPRS1, EPSTI1, ERI1, ERMP1, ETS1, ETV4, EVA1C, EXTL1, EYA1, F10, FA2H, FAAH, FADS3, FAM107B, FAM110D, FAM162A, FAM227A, FAM3B, FAM81A, FAP, FAR2, FBP1, FCGR1A, FCGR2B, FES, FGF5, FGR, FHOD3, FLT1, FOSB, FOXE1, FOXI3, FOXQ1, FST, FTH1, FXYD4, FXYD5, FYB1, FYN, GABRP, GADD45A, GADL1, GALNS, GALNT14, GALNT7, GAS2L1, GAS2L3, GASK1B, GATA2, GCAT, GCNT1, GGCT, GK, GLB1, GLB1L2, GLI3, GLIS3, GLRX, GM2A, GNG4, GOLGA7B, GPM6B, GPR160, GPR183, GPRIN3, GPX2, GRAMD4, GRHL3, GRIA2, GRK3, GRTP1, GSDMC, GSG1L, GUCA1B, HACD2, HAVCR2, HCAR2, HDC, HECW2, HEPHL1, HHATL, HHEX, HILPDA, HK1, HK3, HMGCS2, HOXC8, HPGDS, HPSE, HSD17B12, HSPA14, HTR1D, HUNK, HYCC1, ICA1L, ICAM1, ID3, ID4, IDI1, IFITM1, IFITM3, IFT57, IGSF6, IKZF1, IL13RA1, IL13RA2, IL16, IL17RE, IL18, IL18R1, IL18RAP, IL1A, IL1B, IL1R2, IL22RA1, IL22RA2, IL2RG, IL33R, IL34, IL36A, IL36B, IL38, IL4R, IL6R, IL7R, INPP5D, IPCEF1, IPMK, IQSEC3, ISM1, ITGA5, ITGAM, ITGAX, ITGB2, JMY, JPH2, KALRN, KASH5, KCNE1, KCNH1, KCNK16, KCNK2, KCTD11, KIF26A, KLF10, KLHDC8A, KLK10, KLK11, KLK5, KLK6, KLK8, KLK9, KRT16, KRT26, KRT28, KRT31, KRT32, KRT34, KRT35, KRT40, KRT6A, KRT72, KRT75, KRT78, KRT81, KRT83, KRT84, KRT86, KRTAP1-3, KRTAP1-4, KRTAP1-5, KRTAP10-4, KRTAP11-1, KRTAP12-1, KRTAP13-1, KRTAP16-1, KRTAP17-1, KRTAP19-1, KRTAP19-3, KRTAP19-4, KRTAP19-5, KRTAP2-4, KRTAP21-1, KRTAP22-2, KRTAP24-1, KRTAP26-1, KRTAP27-1, KRTAP3-1, KRTAP3-2, KRTAP3-3, KRTAP4-1, KRTAP4-16, KRTAP4-2, KRTAP4-4, KRTAP4-6, KRTAP4-7, KRTAP4-8, KRTAP4-9, KRTAP5-1, KRTAP5-2, KRTAP5-4, KRTAP5-5, KRTAP6-1, KRTAP7-1, KRTAP9-1, KRTAP9-3, KRTAP9-9, KRTDAP, LAMC2, LAP3, LAPTM5, LAT2, LBP, LCE3B, LCE3C, LCE3D, LCE3E, LCP1, LDAH, LDHB, LDLRAD3, LHPP, LILRA6, LIMCH1, LIPK, LIPN, LITAF, LOXL1, LOXL4, LPAR6, LPCAT3, LPIN3, LRAT, LRP2, LRRC1, LRRC15, LRRC25, LRRC75B, LRRC9, LRRN2, LTB4R, LURAP1L, LY6G6D, LYG2, LYPD6B, LYPLA2, MAGI3, MAL2, MAOB, MAP1A, MAP3K14, MAP3K6, MAPRE3, MARCKSL1, MARK1, MDGA1, MEX3A, MFSD2A, MGLL, MGST2, MGST3, MID1, MID1IP1, MINPP1, MITF, MLANA, MLF1, MMP11, MMP19, MMP28, MMP9, MNMIP1, MORN4, MPEG1, MRC1, MS4A2, MSMO1, MST1, MST1R, MSTN, MSX1, MTCL1, MVP, MYCL, MYO1F, MYO1G, NAV2, NBL1, NCF2, NCKAP5, NCKAP5L, NETO2, NEU2, NEURL1B, NFATC1, NFKBID, NHS, NIM1K, NIPAL3, NIPAL4, NKD1, NPDC1, NPL, NPPC, NPY, NR4A3, NREP, NRROS, NSG1, NSMAF, NT5E, NUDT13, NUDT17, NUPR1, NXN, OAS3, OCA2, OPHN1, OPLAH, ORM1, ORMDL1, OTUB2, P2RX4, P2RY2, P3H2, P3H4, P4HA3, PADI1, PADI3, PADI4, PANX3, PARP14, PARP9, PAWR, PCDH8, PCSK5, PDE8A, PDGFRB, PDLIM7, PDPN, PDSS1, PDZD7, PDZK1, PDZRN3, PF4, PFKP, PGAM5, PGAP6, PGM1, PI15, PIK3CD, PIK3R3, PIK3R5, PINLYP, PIP4K2A, PITHD1, PIWIL2, PLA2G2E, PLA2G3, PLA2G4E, PLA2G4F, PLB1, PLCXD2, PLD2, PLEK, PLEKHA8, PLEKHH1, PLEKHO2, PLGRKT, PLOD2, PLXNA4, PM20D1, PMEL, PMVK, PNPLA5, POPDC1, PPP2R2C, PPT2, PREX1, PRICKLE1, PRICKLE2, PRKCB, PROKR1, PROSER2, PRR13, PRR5L, PRR9, PRSS27, PRSS35, PRSS53, PRXL2A, PSAT1, PSMB9, PSORS1C2, PTGDS, PTGER4, PTGES, PTGFR, PTGIR, PTGS1, PTH1R, PTK6, PVALB, PXDC1, PXMP4, PXYLP1, R3HCC1, RAB15, RAB3D, RAB3IP, RAC2, RANGRF, RARB, RARRES1, RARRES2, RASA3, RASGEF1B, RASSF6, RBM18, RBM47, RDH12, RDH5, RELB, RET, RFLNA, RGS14, RHOB, RHPN2, RNASEL, RNF149, RNF182, RNF222, RNF224, RNF34, RNPEPL1, RPS6KA4, RPTN, RTKN2, S100A1, S100A4, S100A7A, SACK1C, SAMD5, SAMHD1, SARDH, SASH3, SATB1, SBNO2, SCAI, SCCPDH, SCIN, SCT, SCX, SDCBP2, SDR42E1, SDR9C7, SEC14L4, SECISBP2L, SELE, SELENBP1, SELENOS, SELL, SELPLG, SEMA6A, SERINC2, SERINC5, SERPINB11, SERPINB2, SERPINB7, SESN3, SESTD1, SGK3, SGPP2, SH2D5, SH3BGRL3, SH3BP1, SHISA2, SHISA5, SLA, SLC15A2, SLC15A3, SLC16A1, SLC16A14, SLC19A2, SLC1A1, SLC1A3, SLC1A4, SLC20A2, SLC22A4, SLC24A4, SLC24A5, SLC25A37, SLC25A48, SLC27A3, SLC27A4, SLC30A1, SLC35F5, SLC38A3, SLC39A10, SLC3A2, SLC40A1, SLC45A3, SLC4A1, SLC5A5, SLC5A9, SLC68A1, SLC6A13, SLC6A14, SLC6A19, SLC6A4, SLC6A9, SLC7A11, SLC7A2, SLC7A8, SLCO4C1, SLCO5A1, SLITRK6, SMAD6, SMYD2, SNAI3, SNED1, SOAT1, SOCS3, SOD3, SOX5, SPACA6, SPATA1, SPECC1, SPHK1, SPI1, SPINK7, SPRR1B, SPRR2E, SPRR4, SPTLC3, SPTSSA, SPTSSB, SQLE, ST14, ST8SIA1, STAP2, STAT1, STAT5A, STBD1, STEAP2, STK17B, STK26, STOX1, STRA6, STX11, SYT4, TAGLN3, TAL1, TAP1, TAP2, TBC1D20, TBC1D30, TBX1, TC2N, TCEAL7, TCHHL1, TCP11L2, TECPR2, TENT5B, TGFA, TGM5, TGM6, THBS1, THEM4, THEMIS2, TIMP1, TLCD2, TLCD3B, TLN2, TLR1, TLR5, TLR9, TM4SF4, TMEM125, TMEM154, TMEM164, TMEM221, TMEM229B, TMEM45A, TMEM45B, TMEM62, TMEM64, TMIGD1, TMPRSS11E, TMPRSS2, TMPRSS4, TMT1B, TMTC1, TNFAIP6, TNFRSF11A, TNFRSF18, TNFRSF1A, TNFRSF9, TPD52L1, TPM1, TREX2, TRIM25, TRIM40, TRIM8, TRPM1, TRPM6, TRPS1, TRPV3, TSPAN10, TSPAN11, TSPAN13, TSPAN6, TSPAN7, TTC39B, TTC7B, TTLL7, TTPA, TUBB3, TUBB6, TULP3, TWF1, TXLNG, TYR, TYRO3, TYRP1, UBASH3B, UGT1A1, UNC5B, UPK1B, USP54, UST, UTP14C, VANGL2, VAT1L, VAV1, VEGFD, VNN1, VOPP1, WDFY2, WDFY4, WFDC5, WHRN, WNT10B, WNT11, WNT5A, WNT7B, YIF1B, ZBED4, ZC3H12A, ZDHHC13, ZDHHC21, ZFAT
